Paper: PMC11106095
Source: Rummagene, which extracts columns of genes from supplementary tables. Genes are given as human symbols even where the study used another organism, and not in the table's order.

Column: 10565_2024_Article_9868.nxml-Table_1-Target_genes
Genes (7): ATF4, DDIT3, EIF2AK3, GSDMD, HSPA5, IL18, NLRP3
